Source: Rummagene, which extracts columns of genes from supplementary tables. Genes are given as human symbols even where the study used another organism, and not in the table's order.

Genes (18): AREG, CCK, CD44, CSF1, CSF2, CTRL, CXCL1, CXCL12, CXCL8, EREG, IL6, IL7, MMP1, MMP10, MMP3, SFRP2, SPINK1, TIMP1
Column: 42255_2023_912_MOESM24_ESM.xlsx-Statistical_source_data-Source_data_Extended_Data_Fig_8a
Caption: **Source data**  Statistical source data

Paper: PMC10663165
